Source: Rummagene, which extracts columns of genes from supplementary tables. Genes are given as human symbols even where the study used another organism, and not in the table's order.

Genes (6): BAG6 C6orf47 CLIC1 GPANK1 MSH5 PRB3
Column: fneur-12-669406.nxml--Unnamed_6
Caption: Clinical details for all subjects in their matching pairs are outlined in **Table 1**  Subject Clinical Details. Each SEEG implant was matched with a SDE implant with a similar seizure semiology, seizure onset, and seizure spread hypothesis (based on Phase I evaluation)SubjectG1G2G3G4G5G6G7G8G9G10

Paper: PMC8110924
